Gene lists read by software from the paper's tables and supplementary files (Rummagene). Names were converted to human gene symbols, whatever the organism studied; row order is not kept.

Genes (11): PLA2G6, KRAS, IGF2BP2, WT1, MAGEA6, BST2, SEC24A, MLANA, PMEL, SF3B1, NRAS
Column: jitc-2023-007612supp002.xlsx-Table_S4-Unnamed_6

Paper: PMC10773440
